Paper: PMC4184106
Gene lists read by software from the paper's tables and supplementary files (Rummagene). Names were converted to human gene symbols, whatever the organism studied; row order is not kept.

Column: bau098.nxml--Gene
Caption: 2 indel-candidates were found, and the SNPs obtained in this filtering are shown in **Table 1**  Candidate SNP variants for Welander Distal Myopathy (WDM)ARHGEF19ARHGAP25TIA1FANCD2TICAM2AUTS2CSMD3KIAA1217MUM1FBLN1
Genes (9): TICAM2 ARHGEF19 KIAA1217 TIA1 FANCD2 AUTS2 CSMD3 FBLN1 ARHGAP25
